Paper: PMC6831857
Gene lists read by software from the paper's tables and supplementary files (Rummagene). Names were converted to human gene symbols, whatever the organism studied; row order is not kept.

Column: main.nxml--Overall_Survival_Covariate
Caption: expression is a prognostic factor independent of the FLT3, NPM1, and IDH2 mutation status (**Table 1**)  Multivariable Analysis of STAB1 and Clinical Variables in TCGA and GSE6891 CohortHR (95% CI)STAB1AgeDNMT3ARUNX1FLT3-ITDMT-CYBWT1IDH2NPM1IDH1
Genes (8): DNMT3A, IDH1, IDH2, MT-CYB, NPM1, RUNX1, STAB1, WT1
